Gene lists read by software from the paper's tables and supplementary files (Rummagene). Names were converted to human gene symbols, whatever the organism studied; row order is not kept.

Genes (20): BCL2L11 UCP2 MAP2K3 ST6GAL1 FGFR1 XBP1 NLRC5 PPIF SLC8A1 RNF8 ATF4 PTEN FOXM1 HMGA1 TRAF3 MAPK8 ITGA3 COP1 HDGF TFAP2C
Column: cells-10-03274.nxml--Target_mRNA_Protein
Caption: now been characterised in cardiovascular diseases [11], cancers [12], osteogenesis [55] and myogenesis [56]. **Table 1**  MiR-214 targets and associated effects. List of miR-214 targets discussed within this review and associated effects upon miR-214-mediated downregulation of the target mRNA / protein. Individual effects and corresponding references are separated by semicolonsα1-ATATF4β-cateninBcl2l2BIMCaMKIIδCypDEzh1Ezh2FGFR-1FOXM1HDGFHMGA1ITGA3JNK1MEK3Mitofusin2 (Mfn2)NCX1NLRC5N-RasOsterixp53Plexin-B1PTENQuakingRFWD2RNF8Runx3ST6GAL1Su(fu)SurvivinTFAP2CTRAF3UCP2XBP1Xotx2Xvsx1

Paper: PMC8699121
